Paper: PMC11852400
Source: Rummagene, which extracts columns of genes from supplementary tables. Genes are given as human symbols even where the study used another organism, and not in the table's order.

Column: biomedicines-13-00479.nxml-Table_4-Unnamed_0
Genes (9): STAT6, MDM2, SMARCB1, ERG, ALK, CD34, SMN1, PMEL, PECAM1
